Paper: PMC11122109
Gene lists read by software from the paper's tables and supplementary files (Rummagene). Names were converted to human gene symbols, whatever the organism studied; row order is not kept.

Column: ijms-25-05489.nxml-Table_2-Targets
Genes (5): KDR, EGFR, ERBB2, FGFR2, ROR1
